Source: Rummagene, which extracts columns of genes from supplementary tables. Genes are given as human symbols even where the study used another organism, and not in the table's order.

Genes (27): POLH, STAG2, OXR1, LIG4, PSMB4, PSMC5, POLQ, ATM, PSMC4, RAD54L, H2AX, RAD51, RNF168, UBE2N, RAD21, ATR, PALB2, ALKBH1, BARD1, RAD9A, RAD54B, BRCA2, XPA, MMS22L, REV1, MUS81, RAD51B
Column: 41598_2021_Article_88988.nxml--CX-5461_IC50
Caption: and PDS, and excluding those that were shared with the top hits from the BMH**2**  Top depleted genes for each drug treatmentANAPC15BCL2CDC20CEP192CHEK1IGHMBP2MCM6PMS2PNKPPOLD4POLE2POLR2BPOLR2LRAD23BRAD51RAD9ARDM1RFC4SUPT3HTAOK1TOPBP1UBBUSP44

Genes (25): RAD51, ATM, SF3B3, H2AX, XPA, MCM9, CINP, REV1, LIG4, SPO11, RAD21, XRCC2, ATR, ERCC5, CDC20, DNA2, POLQ, POLL, UBE2N, ABCF2, RNF168, RAD54L, BARD1, MDC1, RAD9A
Column: 41598_2021_Article_88988.nxml--CX-5461_IC30

Genes (25): RAD52, EP300, HUS1, CDC20, GTF2H2, TRRAP, ATM, H2AX, RAD51, IGF1, PRIM2, UBE2C, RAD9A, PSMA5, GAPDH, EME1, RNF168, MUS81, POLQ, PPP4R2, RAD54L, CHTF18, RAD51B, LIG4, BRCC3
Column: 41598_2021_Article_88988.nxml--PDS_IC50

Genes (30): HAUS5, FANCL, RAD51B, RAD54L, POLQ, ATM, MUS81, LIG4, BARD1, RAD52, RNF168, EP300, PSMB4, PCNA, UBE2C, WEE1, PNKP, CDC20, SMC1A, BRCA2, XRCC2, RAD21, INO80E, RAD9A, H2AX, MMS22L, PSMB5, RAD51, INO80, PALB2
Column: 41598_2021_Article_88988.nxml--PDS_IC30

Genes (23): ANAPC15, POLR2B, BCL2, TOPBP1, MCM6, POLR2L, CDC20, PMS2, CEP192, RAD51, RAD23B, RAD9A, POLD4, CHEK1, RFC4, USP44, POLE2, RDM1, IGHMBP2, PNKP, TAOK1, UBB, SUPT3H
Column: 41598_2021_Article_88988.nxml--BMH21_IC30

Paper: PMC8105411
